Source: Rummagene, which extracts columns of genes from supplementary tables. Genes are given as human symbols even where the study used another organism, and not in the table's order.

Genes (14): PDE3A CHST11 CADM1 IVNS1ABP SATB1 HMGB1 IGF1R ELMO1 ATM TMEM109 TXNIP SERBP1 TFAP2B BCL2
Column: ijms-21-00350.nxml--Target_Genes
Caption: after bortezomib exposure revealed genes involved in the regulation of apoptosis (Table 4 and **Table 5**)  The list of most downregulated genes involved in anti-apoptotic processes in bortezomib-treated SH-SY5Y cells compared to controls. Gene function according to NCBI Gene databaseTFAP2BPDE3ATXNIPPEG10MAP3K1MYCHMGB1

Paper: PMC6981510
